Gene lists read by software from the paper's tables and supplementary files (Rummagene). Names were converted to human gene symbols, whatever the organism studied; row order is not kept.

Genes (5): F7, F5, ATP5PF, F3, F2
Column: JDD2017-8284025.nxml--Code
Caption: **Table 2**  Physical properties of CPH pectin-based hydrocortisone matrix tabletsF1F2F3F4F5

Paper: PMC5757137
